Paper: PMC10232662
Source: Rummagene, which extracts columns of genes from supplementary tables. Genes are given as human symbols even where the study used another organism, and not in the table's order.

Column: mmc10.xls-Sheet1-Unnamed_2
Caption: Supplementary material
Genes (21): APC2, APOA2, CD24, CD79B, ERBB2, ERN1, FOXO1, FZD3, LCP1, MDM2, MYBL1, MYC, NECTIN4, PDCD1, PECAM1, RB1, SDHC, SGK3, STK11, TNFSF11, WT1

Column: mmc5.xls-mRNA-Table_S4_Differentially_expressed_breast_cancer_exosome-associated_mRNAs_miRNAs_lncRNAs_proteins_obtained_from_datasets
Caption: Supplementary material
Genes (842): A4GNT, ABCA13, ABCA7, ABCC1, ABCC11, ABHD14B, ABHD3, ABHD8, ACSM1, ACTN2, ADAD1, ADAMTS13, ADGRL4, ADGRV1, ADM, AFM, AFMID, AGTR2, AIFM3, AJM1, AKAP11, AKAP12, AKAP8L, AKR1C2, ALDOB, ALS2, ANK1, ANKIB1, ANKRD11, ANKRD29, ANKRD34C, ANKRD37, ANKRD54, ANTXRL, ANXA3, AOC2, AOC3, AP1B1, APBB3, APOBEC3G, APP, ARAP2, ARFGEF3, ARHGAP28, ARHGAP30, ARHGAP39, ARID1A, ARL11, ARL16, ARL4C, ARL6IP6, ARMS2, ARPIN, ARPP21, ASB13, ASB15, ASB9, ASCL4, ASIC2, ATCAY, ATF1, ATF7, ATF7IP, ATP2C1, ATP2C2, ATP5MF-PTCD1, ATP5MJ, ATRAID, ATRN, AXL, B3GALT2, B3GALT4, B3GNT8, B4GALT1, BAALC, BAHCC1, BAZ2A, BCKDK, BCO1, BDP1, BICDL2, BID, BMAL1, BMP5, BPIFB1, BPNT2, BRCA2, BROX, BRWD3, C1QTNF1, C1S, C8B, CA1, CABP2, CACNA1I, CAMK1, CAMK2G, CANX, CARMIL1, CARS2, CASP1, CASP8, CAT, CATSPERE, CATSPERH, CBARP, CBLC, CCDC120, CCDC150, CCDC152, CCDC17, CCDC174, CCDC47, CCDC59, CCDC74B, CD244, CD63, CD83, CD99L2, CDC50B, CDCA2, CDH23, CDK11A, CDK6, CDRT15L2, CEBPE, CEBPG, CELF4, CELSR3, CFAP410, CFAP53, CFAP58, CFAP69, CGA, CGNL1, CGREF1, CHRNA2, CHST14, CHST8, CIART, CIMIP2C, CLCN5, CLEC5A, CLIC1, CNIH3, CNNM1, CNTN2, COL24A1, COL3A1, COL5A2, COL6A3, COL6A5, COMMD10, COPB2, CORO6, COX6B2, CPED1, CPLANE1, CPLX1, CPN1, CPNE7, CPSF4, CPXM1, CRAT, CRYAB, CRYBA1, CRYGA, CSMD1, CSNK1G1, CSNK2A2, CSRNP1, CTRL, CTSB, CTSV, CWC25, CX3CL1, CXADR, CXCL17, CYP11A1, CYP19A1, CYP1A1, CYP2A13, CYP2S1, CYP4F2, CYP7A1, DACH1, DAGLA, DALRD3, DAOA, DAPL1, DBF4B, DBI, DCAF17, DCAF7, DCC, DCLRE1B, DCST1, DCUN1D2, DDX11, DHRS7B, DHX29, DIO3, DIS3L2, DISP3, DLG5, DLL1, DMC1, DNAAF19, DNAJC5B, DNAJC7, DPP10, DPRX, DRAM2, DRC8, DRP2, DST, DUSP9, DYDC2, E2F7, EDEM3, EEF1AKMT1, EFCAB5, EFEMP1, EFNB1, EFR3B, EIF4G2, ELAPOR1, ELK1, ELL2, ELP4, ENOPH1, EPHB3, EPRS1, ERF, ERGIC2, ERICH6, ESRRA, EXOC1, EXOC3L4, EXOC5, EXOSC3, F10, F12, FAM120C, FAM133A, FAM20A, FAM216B, FAM25A, FAM3B, FAM89B, FBXL7, FBXO11, FBXO34, FBXO40, FGD1, FGD4, FGD5, FGF5, FGFR1, FHAD1, FHOD1, FIBIN, FKBP5, FMO2, FNDC1, FNDC3B, FOSL1, FOXN3, FRMD3, FRS2, FRY, FSIP1, FUT3, FXYD2, FZD2, G6PC3, GABRA1, GADL1, GALE, GALT, GATA4, GBA1, GCC1, GCH1, GCNT4, GDPD4, GGACT, GIMAP5, GJB4, GK2, GKAP1, GKN1, GLIS3, GLO1, GLP2R, GMPR2, GMPS, GNE, GNPNAT1, GOLGA6L2, GOPC, GPR135, GPR18, GPR180, GPS2, GRINA, GRN, GRPR, GSE1, GSTT4, GTF2H1, GTF3C2, H1-2, H1-4, HABP4, HACD3, HAGHL, HARBI1, HAS1, HAUS7, HCCS, HCRTR2, HDC, HGSNAT, HHIP, HIBCH, HIGD2B, HIRIP3, HKDC1, HMGN3, HNF1B, HOMEZ, HRH1, HROB, HSD17B4, HSF1, HSP90AA1, HSPA4, HSPB8, HTR3D, HTR3E, HTT, HUS1, HYOU1, IBTK, IFFO2, IFI30, IFT56, IGDCC4, IGF1R, IGIP, IHH, IL10, IL17F, IL17RA, IL17REL, IL1A, IL5, ILF3, INSIG1, INTS3, IQSEC3, ITGA3, ITGB4, ITK, JMJD4, JPH4, KAT6A, KCND3, KCNH1, KCNH4, KCNJ11, KCNJ2, KCTD3, KDM3B, KDM5D, KDSR, KIAA1755, KIF4A, KIR2DL1, KIRREL1, KLF1, KLF12, KLHDC1, KLHDC10, KLHDC4, KLHL28, KLHL29, KLK5, KRABD2, KRCC1, KRT1, KRT26, KRT6A, KRT84, KRT85, KRTAP10-12, KRTAP10-8, KRTAP12-4, KRTAP19-3, KRTAP3-1, KRTAP4-9, LAD1, LAMA1, LAMA3, LAP3, LARP7, LAX1, LDLRAD4, LILRB1, LIPC, LMAN1, LMNTD1, LMTK2, LOXL4, LPO, LRAT, LRP2BP, LRRC39, LRRC4, LRRC40, LRRC57, LRRC7, LRRC8A, LRTOMT, LSM7, LSMEM2, MAG, MAGEH1, MALSU1, MAP3K6, MAPK4, MARCHF6, MARCO, MBD1, MBNL3, MCPH1, MCTP2, MCU, MED14, MED16, MED25, MEGF10, MEPE, MFSD1, MFSD2A, MICU1, MMP12, MNX1, MOV10, MPDU1, MROH5, MRPL28, MRPL32, MRS2, MS4A3, MSRB2, MT1B, MT1F, MTMR4, MUC12, MYBPC3, MYH7B, MYL9, MYO16, MYO1C, MYO9B, MYORG, NANOS2, NAP1L3, NARF, NAV1, NBEAL1, NBEAL2, NBPF14, NCOA2, NCOR1, NDC80, NDOR1, NDUFB9, NEGR1, NEIL1, NHSL3, NKRF, NLGN2, NOB1, NOXA1, NPAS4, NPHS2, NPLOC4, NPR1, NPW, NR2F2, NRCAM, NRXN1, NTN5, NUCB2, NUFIP1, NUP214, NXPH2, OBSCN, OCA2, OGFOD1, OGFOD2, OIP5, OLFM1, OR1F1, OR1M1, OR1S2, OR2AE1, OR2B3, OR2G2, OR2L2, OR52A1, OR5V1, OR6B3, OR6P1, OR7A17, OR7C2, OR7G2, OR8B12, OSBP, OSGEP, OTC, OTULINL, P3H3, PADI2, PADI6, PALLD, PATE1, PAXIP1, PCDHB11, PCDHB4, PCDHGA2, PCOLCE2, PDCD4, PDE7B, PDX1, PEG10, PEX5L, PGC, PHACTR2, PHF11, PHF19, PHF20L1, PHIP, PHKB, PIANP, PID1, PIGC, PIGR, PIK3C2B, PIK3CG, PIK3R4, PITPNM1, PLA2G4A, PLA2R1, PLBD2, PLCD3, PLEC, PLEKHG2, PLEKHH2, PLEKHS1, PLGRKT, PLSCR3, PNPLA8, POGK, POLR2K, POLRMT, POU2AF1, POU2F2, PPP1R10, PPP2CA, PPP2R2B, PRAG1, PRDM15, PRKCE, PRPH, PRR12, PRR5, PRRT1, PRSS8, PRX, PSCA, PSG1, PSKH1, PSMG4, PSORS1C1, PTPN3, PTPRD, PTPRH, PTTG1IP, PTX3, PXMP2, PYM1, QRFP, QRICH1, QSER1, QTGAL, QTMAN, RAB13, RAB1B, RAB25, RAB7B, RADIL, RANBP1, RANBP3, RAPGEFL1, RASD2, RBM25, RBM34, RBM38, RBM42, RBMX, RBMXL3, RBP2, RBP4, RBP5, RBPJL, RCBTB1, REEP2, REPS1, RGL1, RGS21, RGS5, RHBDD3, RILPL2, RIPK4, RND2, RNF112, RNF216, RPGRIP1L, RPS27A, RRAGA, RRP15, RTL5, RTN4RL2, S100A4, SATB1, SCAP, SCHIP1, SCN5A, SCNN1D, SCYL2, SDC3, SDF4, SDR39U1, SEC24C, SELENOK, SENP5, SEPSECS, SEPTIN2, SETD9, SF3B4, SFT2D3, SGO1, SGSM1, SGSM2, SH2D2A, SH3BP2, SHARPIN, SHC4, SHISA9, SHMT1, SHOX2, SHQ1, SIGLEC6, SKOR2, SLBP, SLC12A4, SLC12A5, SLC16A14, SLC22A17, SLC25A25, SLC35A2, SLC35E4, SLC35F6, SLC44A4, SLC46A1, SLC4A4, SLC50A1, SLC6A1, SLC7A10, SLC9A1, SLC9A2, SLCO1B1, SLITRK3, SMAD3, SMAP1, SMARCD3, SMIM1, SMIM10L2B, SMIM12, SMPD2, SMPD3, SNX33, SP1, SP2, SP5, SP6, SP7, SPATA31D3, SPATA31H1, SPEG, SPNS2, SPRR1A, SPRY2, SPTLC1, SRGAP3, SRRD, ST6GALNAC1, ST6GALNAC3, STAC2, STEAP3, STK3, SUCLG1, SUN5, SUV39H1, SYDE2, SYNC, SYT12, SYT2, TAAR9, TAC3, TACR2, TAF3, TBCE, TBX2, TCEAL9, TDRKH, TEAD4, TEKT2, TEKT3, TENM4, TEX14, TEX36, TFAP2C, TGFB1I1, TGFB3, TGM6, THAP6, THSD7A, THSD7B, TIA1, TICRR, TINAG, TIPE2, TMA16, TMEM120A, TMEM131, TMEM131L, TMEM132B, TMEM14B, TMEM201, TMEM237, TMEM245, TMEM269, TMEM63C, TMEM72, TMEM79, TMEM87B, TMSB15B, TMTC1, TMX1, TNFAIP3, TNPO3, TNS2, TP63, TPM2, TPRG1, TRAF2, TRERF1, TRIL, TRIM48, TRIM56, TRIM8, TRPC5, TRPM2, TRPM4, TRPM5, TSHZ2, TSN, TSNAXIP1, TSPAN11, TSPAN14, TSPAN9, TTC17, TTC39B, TTLL10, TTPA, TULP1, TXK, UBAP2, UBASH3A, UBB, UBL5, UFSP1, ULBP1, UPK1A, UPK2, UTP15, UTS2, VAV2, VGLL2, VIM, VIPR2, VMA21, VSIG1, VSIR, VTA1, VWA7, WASHC2C, WDR45, WNK4, XPO5, XRCC1, YAP1, YWHAH, ZBTB44, ZC3HC1, ZDHHC21, ZFYVE28, ZMYND11, ZNF148, ZNF18, ZNF222, ZNF25, ZNF317, ZNF414, ZNF428, ZNF555, ZNF567, ZNF597, ZNF611, ZNF677, ZNF692, ZNF729, ZNF780B, ZNF785, ZNF79, ZNF799, ZZEF1
